Paper: PMC7044329
Source: Rummagene, which extracts columns of genes from supplementary tables. Genes are given as human symbols even where the study used another organism, and not in the table's order.

Column: 41467_2020_14849_MOESM4_ESM.csv--Unnamed_0
Caption: We identified 74 genes that were upregulated by a log2 ratio of at least **1**  Supplementary Data 1
Genes (54): H2AC11, BTBD19, CACNG6, H3C6, H2BC11, CCDC178, TEKT5, H1-2, IQCN, TP53INP1, TM7SF2, UCN2, H2BC17, H2BC4, KRTAP5-1, LDHD, H4C9, FREY1, ZMAT1, H2BC26, LRRC56, CLSTN2, MYD88, ACTA2, IGFBP7, SCN9A, H4C8, H2BC9, DNAJC15, H2BC18, H2BC15, OR2B6, GDF15, H2AC6, H2BC12, BTK, WNT9A, H2BC6, H2BC21, H3C10, CDKN1A, CDK5R2, H2BC5, CCDC87, MUC19, TMEM89, TCHH, PLIN5, LRRC26, ARMH1, ASIC4, H2BC12L, H4C5, PAX7

Column: 41467_2020_14849_MOESM4_ESM.csv--Unnamed_1
Caption: We identified 74 genes that were upregulated by a log2 ratio of at least **1**  Supplementary Data 1
Genes (52): H2BC11, H2AC11, CLSTN2, UCN2, TM7SF2, H2BC26, ACTA2, BTK, H2BC17, H2BC12, H2BC18, GDF15, H2BC9, PLIN5, ARMH1, MYD88, CCDC178, SCN9A, CDK5R2, KRTAP5-1, LRRC26, MUC19, H3C6, ASIC4, TCHH, TMEM89, BTBD19, H2BC12L, IGFBP7, ZMAT1, CDKN1A, CCDC87, H2BC15, H2BC21, H3C10, H2AC6, WNT9A, H4C5, H2BC5, FREY1, IQCN, PAX7, H1-2, TEKT5, DNAJC15, LRRC56, LDHD, H4C9, OR2B6, CACNG6, H4C8, TP53INP1

Column: 41467_2020_14849_MOESM6_ESM.csv--GeneID
Caption: immunoprecipitation-sequencing (ChIP-seq) revealed that MED26 is present at both snRNA and RDH genes (Fig. **3**)  Supplementary Data 3
Genes (114): H2AC21, MRPL22, UNK, ACP6, CCDC174, HACD2, TMEM115, CALCOCO1, POMZP3, CCDC163, AKIRIN2, USP48, TCEANC2, FEM1A, SYMPK, TMEM70, POLDIP3, RPGRIP1L, ZNF484, VPS35L, H4C4, CROCC, PAFAH2, PARP2, BOLA1, RAD51AP1, CDC45, RAB30, ZNF175, PSMB5, BUB1B, KAT7, AHSA1, CPEB4, H2AC13, BUB3, CCDC124, H4C15, TBC1D17, DYNC1I2, NHLRC2, CXXC1, METTL3, ZSCAN22, MDH1, KBTBD6, NEDD8, H2BC13, SLX4IP, H2BC21, TMEM69, LYSMD1, PPP1R13L, NUDCD1, CAMKMT, RPIA, C12orf57, H4C14, AP2S1, TMEM59, FBXL19, HIKESHI, PPRC1, VCPIP1, H4C11, ADO, ODAD3, UFD1, PREPL, WDR74, DCAKD, POLR1G, C1orf174, PRKCSH, TMEM160, CRADD, H4C2, ZNF585A, PTMA, H4C12, MMACHC, HDGF, H2BC4, MRPL24, COX7C, OGDH, TMEM259, H2BC5, H3C1, H2AC20, KRT15, H4C3, FAM117A, H2BC12, NEDD8-MDP1, ELOC, DYNC2I2, ENY2, GMPR2, ACTR1A, LARS1, ZNF649, FERRY3, VPS50, BTRC, PHB1, ZNF79, VIPAS39, EEF1AKMT3, H2AC12, TPGS1, C19orf53, BSDC1, DCLRE1A

Column: 41467_2020_14849_MOESM6_ESM.csv--Name
Caption: immunoprecipitation-sequencing (ChIP-seq) revealed that MED26 is present at both snRNA and RDH genes (Fig. **3**)  Supplementary Data 3
Genes (117): ZNF585A, H3C1, TMEM115, ACTR1A, H2BC12, USP48, ZNF484, C1orf174, H4C2, ENY2, ACP6, PREPL, HDGF, TMEM259, H2BC5, BOLA1, UFD1, PTMA, H4C14, KAT7, H2AC21, CALCOCO1, TMEM160, VPS35L, BUB1B, PHB1, C8orf44-SGK3, UNK, RPIA, C12orf57, POLR1G, NHLRC2, DYNC2I2, METTL3, H4C12, RAB30, FERRY3, FAM117A, CDC45, RAD51AP1, H2AC13, VCPIP1, MRPL24, PPP1R13L, CXXC1, H4C11, TPGS1, WDR74, LARS1, H3C2, FEM1A, MDH1, RPGRIP1L, C19orf53, HIKESHI, ZNF175, CCDC174, H2AC12, DYNC1I2, COX7C, SLX4IP, PPRC1, EEF1AKMT3, ODAD3, SYMPK, BUB3, FBXL19, CPEB4, H4C4, H2BC21, TCEANC2, ELOC, H2AC19, PSMB5, OGDH, DCLRE1A, MMACHC, PRKCSH, CCDC124, CROCC, PAFAH2, ZNF649, AHSA1, KRT15, PARP2, LYSMD1, ADO, TMEM69, BTRC, NUDCD1, TMEM59, VPS50, AP2S1, CCDC163, BSDC1, ZNF79, NEDD8, TMEM70, POLDIP3, H2AC18, DCAKD, MRPL22, CRADD, H4C3, GMPR2, HACD2, POMZP3, TBC1D17, H2AC20, H2BC13, NEDD8-MDP1, H4C15, KBTBD6, AKIRIN2, VIPAS39, CAMKMT, ZSCAN22

Column: 41467_2020_14849_MOESM5_ESM.xlsx-Supplementary_Table_S2-GeneID
Caption: To address the possibility that MED**2**  Supplementary Data 2
Genes (86): ATOSA, NCEH1, H2BC12L, LCTL, H2BC4, KIAA0319, PLCL1, SYT11, ATP6V1B1, H1-0, SAMD9, CYP1A1, ATP8A2, ATP6V1G2, SLC41A2, CSDC2, ABHD16A, BCL2L2-PABPN1, H2AC11, SLC15A2, GJC2, AQP3, DNAAF1, GPR137C, ZNF513, FOSB, SCX, SYNE4, YPEL3, DCDC1, CENATAC, PIERCE2, H2BC21, H2BC18, EME2, SLC12A5, PCBP4, CD160, RTN1, H3C6, OSBPL5, H2AC6, ESAM, TDRP, TMEM86B, BMF, APOBEC3B, CHPF2, TBC1D10C, BRICD5, CALCOCO1, NLRP1, H2BC15, LAMB2, OR2B6, H2BC12, CCDC88B, ARNT2, SMPD1, ATOSB, HFE, LTBP3, H4C8, GRIN3B, CCDC184, CHRD, H2BC17, CFAP119, H4C9, APLP1, H2BC26, CTSK, CATSPERQ, H2BC5, RGL1, C12orf57, WFIKKN1, HEXIM1, H1-2, TXNIP, TFAP2E, H3C10, RYR2, H2BC11, UBA7, NAGK

Column: 41467_2020_14849_MOESM5_ESM.xlsx-Supplementary_Table_S2-Name
Caption: To address the possibility that MED**2**  Supplementary Data 2
Genes (85): NAGK, TMEM86B, KIAA0319, CATSPERQ, H2BC15, FOSB, H1-0, H4C8, YPEL3, LTBP3, TBC1D10C, SYT11, ABHD16A, PIERCE2, HEXIM1, ATP6V1B1, ATOSB, H2BC26, ZNF513, TDRP, H1-2, AQP3, CFAP119, RYR2, BRICD5, SLC12A5, NCEH1, CCDC88B, CHRD, SYNE4, H4C9, H3C10, H2BC12, TXNIP, SAMD9, H2AC6, OR2B6, WFIKKN1, CENATAC, TFAP2E, RGL1, PCBP4, ARNT2, GRIN3B, CHPF2, GPR137C, H2BC21, ATP6V1G2, H2BC18, LAMB2, NLRP1, EME2, H2BC17, OSBPL5, HFE, APLP1, H2BC11, ESAM, BMF, CCDC184, SLC15A2, C12orf57, APOBEC3B, CYP1A1, ATOSA, CSDC2, SMPD1, LCTL, RTN1, SCX, H2AC11, DCDC1, ATP8A2, H3C6, CTSK, SLC41A2, H2BC5, PLCL1, DNAAF1, BCL2L2-PABPN1, CD160, H2BC12L, CALCOCO1, UBA7, GJC2
